Paper: PMC5892700
Gene lists read by software from the paper's tables and supplementary files (Rummagene). Names were converted to human gene symbols, whatever the organism studied; row order is not kept.

Column: aging-10-101407-s005.xlsx-Supplementary_Table_6-Unnamed_1; aging-10-101407-s004.xlsx-Supplementary_Table_5A-Unnamed_1; aging-10-101407-s004.xlsx-Supplementary_Table_5B-Unnamed_1
Caption: and two replicated SNPs. No associations with p<pGW were identified in the disease/death domain (**Supplementary Table 6**)
Genes (53): LDLRAD4, SLC24A2, CLCN6, GREB1, PRRX1, MICAL3, TSBP1, SHF, GFM1, PTPRM, DGKH, ANTXR1, VGF, OLFML2B, CCSER1, PTGER3, CCDC141, ESRRG, DNAH6, TMEM163, CDK2AP1, CSMD2, KCNH1, CNTNAP2, FHIT, UBXN4, FGD4, MGAT5, CPVL, TSGA13, NTM, RNF157, CAPN13, ABCA1, CMYA5, EPAS1, SLC4A4, THADA, CALCR, RYR3, CYB5B, COL19A1, RP1, COL6A5, EFNA5, XKR9, MAPT, LPAR1, ZNF283, FBP2, NTNG1, SHANK2, HDAC9

Column: aging-10-101407-s006.xlsx-Supplementary_Table_7-Unnamed_1
Caption: least one additional cohort, whereas they attained that level for the other 44 SNPs (**Supplementary Table 7**)
Genes (40): OLFML2B, NTM, HDAC9, RNF157, PRRX1, FGD4, ABCA1, CMYA5, VGF, CNTNAP2, TMEM163, MICAL3, CLCN6, UBXN4, COL6A5, SHANK2, FBP2, EFNA5, MAPT, CCSER1, LDLRAD4, CPVL, CCDC141, ESRRG, DGKH, EPAS1, ANTXR1, PTPRM, FHIT, MGAT5, KCNH1, CYB5B, GFM1, CALCR, THADA, ZNF283, NTNG1, SHF, SLC4A4, CAPN13

Column: aging-10-101407-s007.xlsx-Supplementary_Table_8-Unnamed_1
Caption: was replicated for 77 of 81 novel pleiotropic SNPs in two or more cohorts (**Supplementary Table 8**)
Genes (37): EPAS1, UBXN4, FHIT, CCSER1, PRRX1, NTM, CAPN13, EFNA5, MICAL3, TMEM163, MAPT, ZNF283, MGAT5, COL6A5, DGKH, CPVL, HDAC9, RNF157, CLCN6, VGF, THADA, SHF, NTNG1, CNTNAP2, ABCA1, GFM1, PTPRM, FGD4, CMYA5, KCNH1, FBP2, CALCR, LDLRAD4, OLFML2B, CCDC141, SLC4A4, SHANK2
